Gene lists read by software from the paper's tables and supplementary files (Rummagene). Names were converted to human gene symbols, whatever the organism studied; row order is not kept.

Genes (1305): DOP1B, AIG1, COL23A1, SNORC, ACOT6, FGF18, SPTLC1, FBLN5, ZXDC, FER1L6, PHACTR2, MAMLD1, ACTN2, INAVA, RBL2, SQOR, PSAT1, UXS1, CPA6, ZNF484, BBS10, MAN2B2, ZNF488, RBKS, GYPC, NUDCD3, NID1, KLF5, TRIB1, CTBP2, ERBB3, RIN3, OCLN, ZBTB7C, CHMP4B, TSPAN11, CELF6, PPM1H, STRA6, KLHL27, GXYLT2, LRRC1, NLRC4, GASK1A, GNAL, PLK1, OSBPL10, SCML2, TACC2, ACOT11, UGCG, JARID2, COL4A1, RBM20, ASPA, CNMD, TSHR, SERINC5, DACT1, CEP164, CSNK1A1L, SLC47A1, CHGB, ZNF770, OR52K2, GPR176, GLRA2, ADORA1, DLGAP4, SPMIP3, NDRG1, IQGAP3, F2RL3, NTN1, CCND3, TRPV5, CSGALNACT1, ADD2, TECPR2, SPSB1, ADCY10, SRGAP1, PAX5, GTSF1L, KLHL29, AOX1, OSCAR, AFAP1, GARIN3, SCN8A, SLC39A11, LRRC61, LIMD1, SOS1, MFSD2A, SLC32A1, OR4C45, RYBP, SLX4IP, GJA9, STOX2, SLC16A1, URGCP-MRPS24, DIP2C, SYNE1, ANKRD55, MYO18B, ADAM19, ATG16L1, IGF1R, GUSB, WFDC11, EFHC1, CRABP1, ABCB11, ANKRD46, RIN2, NR1I2, KANK4, GAS7, BDKRB1, TOX2, SLC14A2, PLD5, TNPO3, CNTNAP3, GABRR2, ODAD2, CAMK1D, XYLT1, SYNDIG1L, CCNY, HOMER2, ZCCHC10, PDE8A, TJP2, RIMKLB, RAP1GAP2, GRIK4, HEXA, SLC9A8, GPBP1, KRT74, GNAO1, TCF7L1, GGTLC1, CACNA1C, GRAMD1B, KLF7, SMIM23, SHLD1, DDX6, AK5, MEIKIN, EEFSEC, PRELP, ARHGEF4, TMEM41A, SLC24A4, CLTCL1, VAV2, LRTM2, APBB1IP, GFOD1, LOXHD1, EDDM3A, CENPN, LTBP1, DRD5, KIAA1549, SMIM12, TUBA3E, STK39, SLCO5A1, INTS7, CIMIP7, DNAJC5B, RHOQ, DOCK2, GLRX5, ARHGAP15, DYRK1A, TSHZ2, PPP1CC, NSG1, KANSL3, NANOS1, NSG2, KLF13, SLC5A1, CPM, BTBD9, CRTAC1, SCG2, TTLL5, SHROOM3, HK3, CD101, PKP4, COL15A1, HCLS1, CLDN14, DTNB, BRPF3, SYNPR, CMIP, RUNX2, SH3RF2, SOBP, CLEC5A, CHST8, COX4I1, TMEM63C, PTAFR, C6orf52, SAP130, IGF2BP1, SLC22A6, COLGALT2, SCN4B, FAT2, FRMPD1, GALM, SPHKAP, ACSM1, RFC5, TTC7B, EPB41L1, ANGPT2, ZNRF1, OVGP1, RAB19, GLIS3, PPEF2, PLEKHD1, TTC8, BMERB1, CYP4F11, PDCD2L, RBM19, ART1, METTL2A, NKAIN1, NXN, PKP2, ABCA13, SUFU, SYN2, TMEM150C, TNRC18, VPS53, FSIP1, TEAD4, CHST3, DHX57, BARX1, AFF2, ZBTB47, INPP5D, ILRUN, SNRK, SLC26A8, TBC1D5, SEL1L2, PLXNA2, SYT13, FOXN4, CLIC5, TRIO, TBX20, CNGA3, AGT, ATP6V1C1, PDSS2, LRRC38, ARHGAP26, CERS6, SCARA3, CTSH, STPG4, MAP2K3, SV2C, ASB18, LINGO1, IFT43, GALNT10, HCN4, CLDN5, MACO1, STUM, TECPR1, TRIM72, PRLH, PPP1R16B, ASB2, ZNF831, ACAN, MYOF, GMPR, TNIK, CCR8, TRPM6, LRRC74A, SEMA4D, ZDHHC3, KCNA10, RANBP17, MAP1LC3B2, OR52B2, PJA1, SLC22A14, TBL1X, CPEB4, GLI2, FRG1, FCAR, RIMS4, A4GALT, SCNN1G, ZFR, SLC25A37, OBP2B, TMEM154, LNPK, ITGA9, STMN4, RCAN1, FGFR2, TTC39A, FHAD1, CPA2, CCL24, GLB1L2, PTK2B, COMMD1, HIVEP3, MARCO, FAM53A, CIMAP2, COQ7, MICAL2, SFSWAP, SYNM, ITGA8, TIMP4, DOCK1, ATP6V1E1, TESK2, COA7, TGFBR3, NAV1, WFDC1, KANK1, NECTIN1, DGKG, LHFPL2, HERC2, CDH22, DUOXA1, RFX4, RSPH14, BRD7, KIF6, SLC1A3, ZBTB35, PLEKHG3, ALOX5AP, TRERF1, CUX1, LRRN2, OXER1, SDK2, FBXO10, GM2A, ESRRB, CPXM2, SORCS2, HCAR3, LRPPRC, CIMIP1, DCAF12, KCNB1, PLEKHM3, CCDC60, COL18A1, TMEM9, KLHL6, VWA5B1, RAD51B, ASPH, FAAH, GABBR2, SNX30, CCZ1, ALPK1, SUCLG2, DYSF, KIAA0753, TG, ALDH8A1, C1orf185, NRBF2, KCNC4, CNTN2, WWP2, PLP1, MPPED1, BCAS3, SLC18A3, CILP, SLC15A1, CHN2, GABPB1, EIF4EBP1, SPOCK1, PTPRE, ZYG11B, GPR156, DLEU7, GLG1, KCNMA1, GMDS, RANBP9, TXNDC8, SCTR, SPIDR, OR4D9, TRIM55, PNLIPRP1, ITIH2, CHST2, CLCN1, ATP6V0A4, SLC18A2, PARVA, SMAD6, NCEH1, COG3, STX8, RAB20, DAXX, ABHD5, HMGB1, NBAS, PFKFB3, POPDC3, FA2H, WIPF3, SPRYD7, OR51D1, RHCG, KRT77, HRH2, ITGA11, WDFY4, C3, TMEM192, XPNPEP1, LRPAP1, DUSP16, SLC1A2, SLC9A1, SNTB1, GRIP1, RASA2, ZNF503, GABRD, AFF3, VWA3A, C22orf42, JAZF1, GRK7, GCM1, C1orf105, GCNT1, SMIM2, FBXO16, CCL20, MTHFS, EPAS1, SLC35B3, HTR3D, TRMU, B4GALNT3, ADTRP, TMEM131, COL13A1, AFAP1L1, KSR1, PADI1, LARP4, DNAH10, ETS1, P2RX7, LANCL2, PSPC1, EXT2, POLD3, FAAP24, ALDH5A1, XCR1, HOGA1, ZNF343, NTAQ1, OR8S1, TRANK1, ADCY8, CCL3, APBB2, DESI2, MOGAT2, CACNA1D, ARMC9, GRK5, CLPSL1, COLEC12, TRAF3, SCML4, TXLNB, KCNN3, CA6, BASP1, SIMC1, RNGTT, LSM6, ZMIZ2, OXA1L, GNE, SEC14L3, ARHGAP31, KLHL25, TCEANC2, KRT75, ACVR2B, SHB, OR10C1, MICAL3, PPP1R36, FAM3B, CREB3L2, CDKL4, HNRNPCL1, FAM228A, TMEM229B, FBXO36, MUC22, SDC1, L3MBTL1, ATOH7, ABCC4, PLXNA1, AAK1, QSOX1, VXN, DCD, RANBP10, PPP2R2A, BCL9L, PIK3R5, PTPRU, RBAK-RBAKDN, CNIH3, SCUBE2, C17orf67, PRB1, CRYL1, SFTPD, PGBD5, GALNT15, GRM4, DENND1A, TOP3B, MYO7A, CEACAM5, MAP4, REL, ZBTB10, MAD1L1, RBMS1, ZNF365, ANKRD16, ATP1A1, VASH2, MAP3K8, TVP23C-CDRT4, BCAR3, PLPP3, MTHFD1L, HIPK2, CLDN22, POLN, ACTL7B, WNT9B, PLB1, TOR1AIP2, ST3GAL3, KCNG2, SLC28A3, PKP1, UBASH3A, ARSG, PUM2, MCEMP1, ZNF516, ANKRD18A, C11orf96, CAMTA1, TRAPPC9, FAM110B, BOD1, PKD1L1, ABHD18, ZNF438, CLDN11, LAMA3, GRIK3, S100A7A, GDAP2, PIK3AP1, PDLIM4, SFT2D2, FAHD2B, ZNF398, ST6GAL1, SORBS1, ADAMTS7, EPHX2, KCNMB3, LYZL4, TTC27, LRGUK, SP110, RNASE3, ANXA3, CTNNA1, ZBTB38, MAST2, RAPH1, ODF1, RPS27, RALGAPB, MAP3K9, SERPINB11, MFAP3L, ZHX2, ELOVL5, MRPS6, SLC6A20, TIPE3, SPATA13, PRKCQ, AGTPBP1, CLIC6, FHIP1A, SLC23A2, LRRC28, ACOX2, IL11RA, PRR5-ARHGAP8, WDR25, KRT39, MYO1D, APOF, VWA8, ANTXR1, EFCAB11, CUX2, IQCK, TMOD1, SORT1, ATRN, PRKCB, POU3F1, PPFIBP2, CACNA2D2, ALPK3, STK33, ZC3H11A, LRRK1, CPLX2, TF, PPCDC, QRSL1, SH2D6, MRPS17, IL19, ZDHHC20, CDK5RAP1, ERCC3, ITPK1, SIPA1L3, HOPX, PAX4, FRMD3, KCNE4, RFTN1, BLCAP, EHF, STX11, PRKCE, ABHD12, PAX2, LDB3, INO80C, ECRG4, DSCAML1, TAB2, PHLDA1, KDM4C, PLEKHA6, PODXL, MRC2, ADK, ZNF354A, BICDL1, SDK1, ABCA4, ANKRD1, ITGB1BP1, GALNTL5, GPRC5D, FSAF1, USP13, BCL11A, EHMT1, EYA2, CNPY1, ARSB, TSHZ3, PPFIA1, RPN2, BSN, DNAH17, DUSP5, JPH2, POR, KAT6B, SPIC, RCOR1, COP1, SRGN, LBH, ADCY3, BDH1, GALNT2, SNTA1, ATP4B, PUS7, OR2B11, SLC20A2, ECHDC3, SRRM3, SLCO3A1, MROH1, C13orf42, TRPM3, LARP1, PALM2AKAP2, LRRC4, USP8, ELMO1, LAMC2, RAB7A, BAGE4, SLCO2B1, SV2B, ATP6V1C2, SPINK4, KCNA6, CRACDL, MYO1E, SLC71A2, IWS1, ISCA1, FIG4, TMEM63A, ZNF341, ZNF232, SAXO5, MSH2, COBL, F2RL1, FOXO3, ICA1, CHCHD3, CEP63, IL1A, OLFML2B, FGF4, METTL16, RUBCNL, ZNF589, FAM151B, MICU1, COX10, CIMIP2C, RFTN2, ERC1, PCMTD2, HTR3A, LRFN2, FAM227B, INSR, SPPL2A, LHFPL7, RELL1, GDA, GFM1, EIF5AL1, ANKRD33B, SMKR1, GLCE, GMEB1, KIF26B, AK8, VWA3B, FBXW4, MSI2, IL1RN, MYB, SH3PXD2A, BARX2, GALNT16, DISC1, INPP4A, CRCP, FHDC1, TMC1, CYP3A43, ENPP6, CTRC, TIA1, FLT4, GSG1L, MAP2K1, EHD3, GCOM1, RFLNA, RBFOX3, GANC, CD80, HS3ST2, AMPD3, JPH3, VPS8, INSC, STARD8, CBX3, ZFYVE1, RPGRIP1, DNTT, CHST1, LDLRAD4, CSF1, ANAPC15, PCNX1, BRI3, AIFM2, TMEM181, RFPL1, STMP1, CDCP1, HK2, NMNAT1, NCF2, CERS3, PPM1F, CFAP77, WSCD2, CHDH, NRP2, CACNA1S, MAP4K4, SPRY4, NAV2, FHIT, SALL4, SLAMF7, SYNGAP1, ADAMTSL2, DLG5, MOK, MSN, C2CD4C, PCDH1, FRMD4A, ZNF445, FGF13, FABP6, TNFRSF11A, FOXI2, CDHR3, SH3RF3, CHRNB3, CSRP3, CD38, RAB3B, ABTB3, BCL11B, KMT2C, TBCE, RASA3, FZD9, NOS1AP, GRAMD2A, GPX3, TBATA, ZNF703, NPY4R, STK35, RGS8, PDILT, TMEM40, KRT38, EEPD1, E2F3, FAM53B, HJURP, TSPAN15, TACSTD2, CCNYL1, ANK1, TMEM266, SERPINA12, RASGEF1C, NOS2, KCNG1, VSIG10, TNN, RPTOR, KCNH6, SKA1, MYLK3, ALG14, TTLL11, CORO2B, MYO5B, PRKAR2A, FMNL3, SLC22A23, LIMS1, ARHGEF10, ARHGAP17, LRMDA, SST, PPP1R3G, PID1, TET1, FITM2, FGF1, EXOC6, NKD1, HEBP2, C1QTNF2, HRG, UNC13B, PRKCA, AOPEP, HELZ, SLC4A8, ZFHX3, PPIE, TMEM125, LPL, CNNM2, MYT1L, FXYD4, TRPM8, RPAP2, FGD4, LYRM9, THAP4, SLC6A3, CYP4F8, CACNB4, RASGRP3, CC2D2A, BANP, PIEZO2, ZBTB2, RDM1, KDM4B, FAM107B, FBLN1, MORC3, PSEN2, SFMBT2, HMX1, ALK, YWHAQ, ALDH1B1, PMFBP1, SVIL, ERFE, TGM3, HS3ST3B1, EP300, LCLAT1, OTUD3, CALML3, NDUFAF1, ACACB, KRTAP5-7, MINAR1, ADCY5, CENPV, MAPKAP1, AXDND1, MATN2, NIPAL2, SLC22A16, TNNT2, PPARGC1B, MYH8, SUSD4, CXCR2, FBN1, SFRP1, ADGRA1, TMEM72, SIPA1L1, NR5A2, CNOT10, BOC, WSCD1, ANLN, HTR5A, NIPA2, PAX7, DISP1, SLC6A17, GRAMD4, SNX29, WDR37, FAM227A, FGGY, ADA2, FAM161A, KHDC1L, SEMA5B, CACNG2, FCMR, SYT9, CCR4, GAL, CYP2F1, PRR9, NDUFAF6, DENND2B, POC1B, DEPTOR, RTN4RL1, PRDM1, USH1C, DHTKD1, BEND5, TIAM2, CPN1, TAMM41, SLC35F3, THBS4, PEBP4, NTPCR, ACAA2, EAPP, NEB, ING2, FAM47E-STBD1, ALDH3A2, AHNAK, ATG7, ABLIM1, CCN6, KCNK16, PXDC1, MAST4, JAKMIP3, ABTB2, PITPNC1, CACNA1I, MFSD11, PLEKHA7, NDUFC2-KCTD14, KATNIP, TBC1D1, CYP4A11, ZBP1, TCF7L2, VDR, TBC1D3K, MIPEP, TEX35, AUH, GNG4, EFHD1, LVRN, ANTXRL, ASB1, GNG7, ACOX3, HIPK1, UBASH3B, SPRING1, LONRF2, HKDC1, MROH2B, SMARCC1, GTPBP4, MYOD1, TM4SF20, ACKR3, MBD3L4, LILRB4, MESD, RFXANK, TBXAS1, MCF2L2, PCARE, DPYSL5, NEK4, NEDD9, SLC4A5, ABAT, TANGO6, ABCC2, TRABD2B, INHBB, GRID1, MMP27, RALGPS2, BRD3, TFCP2L1, RALGPS1, LINC02210-CRHR1, BPI, SHOC1, TXNDC2, GHRHR, AMPH, DYNLRB2, BMAL1, CIB4, COL6A3, LIX1, CD8B, HS6ST1, PYM1, YRDC, KBTBD7, KLF17, IRAG1, SCPEP1, CHD9, FABP2, PCSK5, NDE1, TBC1D8, DIS3L2, TGFBI, TSC22D1, TMEM178B, HNF1B, S1PR3, NOL11, HABP4, C1QL2, TMEM38A, PCSK9, PLAC8, CYB5A, MUC5AC, CLDN10, SMURF1, DENND2A, GPR31, TGDS, FAM209B, FAM90A1, PTBP3, RFX8, CBS, PDE9A, NME9, CTDSPL2, TNFRSF13B, PIK3CB, HMCN2, HYDIN, ZNF843, ITPR1, ELF3, METTL8, TRIM9, INO80D, MMP15, IRX6, ECT2L, UBE3C, CORO2A, CABLES1, CMYA5, DHRS7C, DMXL2, SLC41A1, SHQ1, LYPLA1, CACNA1H, BFSP2, TMEM132E, ULK4, BCL2, SLC25A26, NUAK1, POLDIP3, RAB39A, MRPL36, ZDHHC14, EDARADD, DHRS7B, CLMP, SNED1, OPRM1, KIAA1549L, ERI3, DUSP7, CTIF, ATXN7L1, ACTR3, CDRT15L2, PTPRN2, ACOXL, KIAA1614, CEACAM1, SPATA6L, FSTL4, SHC4, MSRA, ST14, IL10RA, NFE2L3, METTL2B, MYOM3, EXOC3, SMPD3, PPARG, RRBP1, KRT16, PTF1A, WLS, DNMBP, NRG2, TAF1C, TJP3, NOD1, SFXN5, PDE4D, TMEM177, CYP26B1, PTPRF, CFAP46, TGIF1, PRMT8, BACH2, SCN5A, TGFA, NSMCE2, SEL1L3, THADA, PRICKLE2, ITSN1, DNAH3, TLL2, LHFPL4, PGM1, FNBP4, PODN, LRIG1, FRRS1L, CCDC125, SUGCT, SEL1L, ANKRD6, PADI2, PXYLP1, SGPP2, SIL1, ERCC6, PDE8B, RAN, RCL1, GDF3, TMEM164, PTGR3, MED27, KIAA1958, SHLD2, ROPN1B, LRP2, JCAD, CLDN18, FGF8, PRDM14, ANKK1, GNPAT, SLC35E3
Column: pone.0173723.s006.xlsx-A_CD34_Granylocyte-Gene
Caption: **S5 Table**  dLOCKs.This file contains ten tables labeled A–J.(XLSX)  Click here for additional data file

Genes (827): NCS1, PLA2G4E, DNER, EFR3B, KCNK3, LYST, SLC5A11, HCAR2, MRPS22, TRAM2, KCNK15, CFAP20, ATG2B, C3orf70, TRAPPC12, CACNA2D4, E2F6, KNG1, ENTPD1, PARP16, POLR1E, MFGE8, TSPEAR, DAPK2, PATJ, CXCR5, TRPM7, CLDN24, PARP6, CCL26, ITGAM, TNFRSF19, SPINK2, SLC47A2, RAI2, DHRS4, GLRA1, ACSL6, IL22RA1, PXMP4, SLC25A14, CFAP91, ZBTB9, ZMYND8, NSUN4, TBC1D3F, CHRNA6, ACTN1, BCAR3, GDAP1L1, CASP9, KCNA2, TRIM35, SIPA1L2, TCL1A, TUBA3D, ATF3, SPATA31G1, ZNF425, PLBD1, MKRN1, MINDY4, SEC22A, DIRAS2, ABO, RTL6, ING1, IPCEF1, DAW1, ADCY1, GRB10, ARHGEF18, SLA, PREP, TC2N, JAG1, GALNT8, GDF2, PLEKHA7, CYP4F12, PROSER2, C9orf153, UBAP1, OPN4, AK7, NFASC, DTNBP1, MX2, ASL, NCK2, TAFA5, MARF1, TANC1, SERPINB13, POMT2, OCM, CD93, SRPRB, GATB, LRRC18, PATZ1, KCNS2, SPMIP5, VOPP1, C10orf71, ABI3, CSNK2A3, ZNF407, SERHL2, OTOG, PAQR5, SOX30, NUSAP1, ZNF618, SPTSSA, TMC7, AFF4, FAM180A, HTRA3, WWC3, PHACTR3, MTCH2, PDLIM1, MROH8, GEMIN6, EFCAB3, FAM163A, RARRES1, SCN3B, DCT, FAM107A, KCNJ12, PDIA5, ENTHD1, UNC79, MEGF11, HIP1, GPR26, CALN1, PTGFRN, WDR20, ATP11A, NNAT, DCLK3, DLGAP1, SLC35F2, NKX3-1, ARGFX, SLC14A2, TSGA10, CD44, KRTAP1-1, SHLD1, DPPA3, CIB4, CYRIB, SLC9A9, DNAAF11, CNR1, TMEM247, URGCP-MRPS24, FAM170B, FRAS1, INSIG1, BAMBI, IDI2, CCDC71, SRPK2, FER1L5, GPR108, LIPC, TMEM31, PIGR, TMPRSS3, PA2G4, PIBF1, CEMIP, SPP2, CD2, A2ML1, SERGEF, ZAP70, COQ8A, CRHBP, RABGEF1, BLNK, CAND2, DNAAF9, FAM221A, TMEM35B, GLB1L3, NPS, SHPK, SPTB, INPP5A, FBXO32, B3GNT7, CLYBL, CD276, FBRSL1, SH3PXD2B, AGK, MPZL1, CPA1, LAMA5, ADAMTS14, SCGB3A1, OTULINL, ATXN7L1, IFT52, KPNA7, TTC7B, CCNJL, RBM24, KBTBD6, LAD1, ERLIN1, ABLIM3, ZYG11A, LIMS2, PBOV1, NT5DC3, CYP2A13, VTI1A, ZFP64, PCDH8, MAST2, GAL3ST1, MAB21L3, SUSD1, MED15, NOS1, USP47, FRG2, PRKAB1, SLC28A1, ERICH6B, MROH7, LARP1B, SMYD1, TMEM245, ADCYAP1R1, SLC5A1, KIFBP, CPZ, GNAS, CPSF2, PRKDC, BIN1, PSRC1, B3GALT1, CCDC63, C1orf210, TDRD1, PEPD, FAM50B, MYRIP, AK6, DISP3, KCNK1, FCMR, NWD1, SH2D4B, IRF8, MYLK4, DUOXA2, TMEM45B, TRPV6, BAIAP2L1, SLC36A3, SHC3, ANKRD60, NANP, CFAP418, XKR6, TLE1, CDK5RAP2, SCP2D1, DLG5, CLASP1, GFPT2, KRT71, GPLD1, BRDT, RASGRF2, GNA14, NDUFC2, DAP, HMGCS1, CACNA1C, GADD45G, DRICH1, KATNA1, DNAJC14, PCBP3, CFAP74, PTPN11, TBX4, GLB1, HAS3, FGFBP1, GCNT2, AGPAT4, CCKBR, SNX20, SLC25A16, RRM2, GTF2F2, LARS2, TMEM98, FOXO1, AP3B2, EN1, HECW1, GLUL, CDKAL1, ERN2, TDRD7, DAB2IP, NUDT16, MRPL15, CBFA2T2, OR4D10, TFDP1, KCNMB2, THBS1, POMGNT2, PRPF18, TMEM202, SUPT16H, MTMR14, ATP2C2, SMAD5, XXYLT1, HRH4, ARHGEF33, PIGL, GLDN, CAB39, ASAP1, METAP2, OSBPL11, KIAA0040, KLHL3, MAP1LC3C, FOXI1, DYDC1, MUC20, SETBP1, FAM186A, TMEM37, ADRB3, DGKI, KLHDC7A, PEBP1, GLT1D1, TMC2, SNX18, PROZ, KATNIP, DOCK9, BORCS5, GREB1, HEATR4, SLC16A6, CMKLR1, ARHGAP8, NPAS2, XPNPEP1, GPI, VKORC1L1, ITK, NLRP3, DSCAML1, SND1, RPS6KA2, CDC42, RPP40, HELB, LYRM1, BLVRA, SECISBP2L, SLC29A4, MOB2, CLVS1, NPHS2, FAH, PPP2R2D, TMEM213, ARHGAP40, LDHAL6B, MYH11, CDHR2, SLC45A1, CDC42BPB, KIRREL2, ZFAND3, OR4S1, EEF1E1, ADPRH, SVEP1, PCGF3, CCL19, SLC22A13, SLC5A3, GPCPD1, WNT2, SPSB4, KRABD3, PITPNM3, GALNT14, BAGE5, UMOD, ZBED6, ERH, RHOU, LELP1, CDC14B, C10orf120, GPRC5B, CLEC4M, CECR2, GGPS1, CCDC27, XYLB, OGDH, CCDC177, IGFBP1, ISLR, BNIP5, TIPRL, CSPG5, SACM1L, TYSND1, NOL10, SLC10A7, TENT5C, PBLD, VGLL4, MYO16, STX18, RNF186, PSAPL1, SLC1A1, GDPD4, CLRN3, YIPF4, FYCO1, TREML2, ROR1, TRIM42, CPAMD8, CLPSL2, PKD1L2, SP140L, VPS41, LPP, CCT8L2, NLRP7, SMIM35, PTPRS, NIPA1, MYBPH, SEZ6L, SENP8, PRB2, PYROXD2, CYFIP1, EAF1, MTHFD1L, GOLGA7, POM121, DCTN1, C8A, GPATCH2L, PCCA, KCNQ1, ACTL7A, DYNC1LI1, CA12, ZNF282, LBP, DOP1B, PRDM2, ZDHHC13, OLFML3, MYEOV, IGFN1, KIAA1671, LRIG1, TRIT1, BTBD16, GABRP, WDFY1, TBX5, TMEM11, KIF21B, RTP3, FOXN3, RAB31, SUGCT, PLAC8L1, UGT1A10, TULP4, CACUL1, SSTR2, LIPG, PLPP2, ALS2CL, NMT2, FXN, COL22A1, ENC1, FBXW11, C2orf42, TLR5, ST20-MTHFS, CD244, DGKG, SNX29, FAM20B, CDCP2, RGSL1, ALG8, CEP350, RPL27A, FKBP6, SHISAL2A, KLHL40, GPR6, MCPH1, BDH1, CCDC74B, RHCE, VLDLR, THEM6, ZFAT, SERPINE3, GLDC, HDC, MUSTN1, KRT6B, CLRN1, ANKRD18A, KCNK18, BMP7, NMNAT2, NOS1AP, TOGARAM2, SLC35D4, HTR3B, MRGPRD, GALK2, ANKS6, LIPH, KCNK5, ZMYM5, COL17A1, SLC24A3, RNASE2, PCNX2, TEX26, CHD7, ACOXL, VWA3B, SMIM11, KLHL2, NCAN, CXCR1, NTN4, POC1A, DUSP29, RIC8B, CCT4, CAMSAP1, LY86, SNRPC, CES1, CAMK2N1, COL4A2, BANF2, PDE6A, DERL1, SLC6A1, SLC39A3, NMNAT3, NAV2, AGAP1, FBP2, NRXN3, MEF2D, EMX1, MUC2, HNRNPA2B1, SLC35F3, ZNF354C, SLC35B4, TWIST2, PANK3, ALX4, AGBL4, AMFR, CCN4, NDUFA10, CFAP100, LOXL2, SLC22A4, KCNK12, CCRL2, PARG, MTX3, PYCR2, STBD1, ADIPOQ, ITSN2, ANKMY1, CX3CR1, PTPRN2, RARRES2, KY, SAG, AHI1, PACRG, PALM2AKAP2, MRPL33, MYLK, EFCAB6, NGEF, HK1, TGFB3, ADORA2B, TTC7A, MICAL2, DHCR24, FAM168B, SOX13, TAS1R2, ADHFE1, TPM3, DDX43, DDX11, SUB1, FAM131B, TMEM266, TNIP1, BPIFA2, GOLM2, UBTD1, GCK, TMED3, SLC7A14, IGLL5, CACNG3, OTUD1, DRD1, ITGAD, DBH, DDO, FEZ1, PKNOX1, SYN2, SLC7A7, LYZL6, PCSK1, SACK1D, ADAP2, SOX14, DRD2, OSBP2, MKLN1, MMP8, FOXI3, TRIM21, ZC3H12D, KRT17, ATF6, HAAO, MASP1, HSPA6, FRMPD3, CYP1B1, DGAT2, PGPEP1L, FGF3, PRSS55, ATXN1, TLK1, MAPK1, PRAMEF12, TIMELESS, VSIG8, SLC4A1, KIF9, USP43, MYT1, ACE, HS1BP3, ESRP1, TENT2, NME6, USP31, CAPN8, LYRM9, HIRA, SMYD3, CASP8AP2, MRO, C9orf57, OR51E1, MUC5B, CEACAM4, MACROD2, PRKCG, OPTC, FBXW10, MYH13, CHRNA2, MPP7, ACACB, CELSR1, PTGIS, SFTA2, RNF113B, MANEAL, CREG2, PCK1, WNT3A, GIGYF2, SLX9, MEP1A, SLC22A8, C9orf152, ARL17A, PRIM2, CDRT15, IL1B, MAP4K4, SMIM20, HTR3E, BSND, SPINT3, ASAP2, SLC35E4, KRT76, CGNL1, CDH23, CTNNA1, RPL31, KPNA2, RD3, PRDM11, LRTOMT, CYP4Z1, GPRIN2, SERPINA1, ACTR5, N4BP2, TPST1, CBY1, NCOR2, INSYN2B, DHFR, LMTK2, HEG1, SHANK2, NAAA, RAB22A, INIP, SNTN, LAPTM4B, IL36RN, KCNJ11, RBM25, ACSL5, TTC23, ITIH5, TMPRSS4, SFTPA2, SLC1A7, CIMAP3, BABAM2, FARS2, ASPNAT, ANGPTL2, FBXW8, NDUFB5, TGM4, ACCSL, GALNT10, ZNF106, USP6, MYO10, RHPN2, RGL1, PPP6R3, ASS1, OTUB2, REC114, YIPF6, HDAC4, CLEC2L, SCARA5, NLK, RANBP2, ARMC8, RAD17, COL2A1, CNDP1, ADGRD1, C7, C1QA, DHRS9, TIMM23B, DNAAF1, LINS1, LMF1, RNASE1, CACNA1D, ARK2C, TRIM4, SLC26A9, CCL14, ITPKB, MCUR1, CAMK2B, SLC66A2, RPS6KA4
Column: pone.0173723.s006.xlsx-A_CD34_Granylocyte-Gene_1
Caption: **S5 Table**  dLOCKs.This file contains ten tables labeled A–J.(XLSX)  Click here for additional data file

Genes (481): PKDCC, CYP2B6, GPR78, DRGX, CDK7, SUSD1, LYLDT1, NRN1, CLPS, SPATA6, SGK1, DRC11, FCER2, GJA10, FGD3, MARVELD2, DAAM2, FADD, SMIM7, ARMC9, MYH6, CTSV, CHRDL2, RNASEL, CNBD2, BECN2, SPATA22, PWWP2A, TYW1B, SPACA1, FAM9B, LZTFL1, SLC25A20, LAMC1, AHSG, E2F8, RUNDC3A, DCAF5, PIWIL3, MLPH, TANGO6, S100Z, AGBL1, LILRB1, EPB41L4B, BHLHA15, SFTPA1, GINM1, TMEM50A, KIN, MEAK7, DAPL1, RNF11, VWA2, PLXNA4, MGAT5B, LY9, COX6A2, MYBPHL, DUSP28, TTN, FCAMR, PNPLA1, KCNQ5, SRRM4, IL24, SP140, SLC36A2, L1TD1, SIAH3, MAT1A, GAB2, GARRE1, ADGRF5, CRACR2A, PRR23A, DUSP18, CFAP52, CHI3L1, SLC22A12, NTSR2, RFPL3, STAU2, NANOGNB, FABP1, CRHR2, TFF1, CCR6, STIMATE-MUSTN1, MSMB, SHISA9, ACOT2, TSNARE1, OR4D11, RPS24, MSRB2, TTC9, LCN1, SYNE3, BRSK2, CHP2, SPZ1, SLC5A3, CLIP4, TICRR, TNRC6A, OR11A1, TPSG1, RGCC, ASIC2, CHRNA9, STAB2, CCR2, RASGRF1, PM20D1, CFAP53, CTCFL, SMIM35, ITGB6, TRIM16, HSPA4, HAPLN3, TUBGCP5, ZNF197, S100P, MUC21, COLQ, PRB3, CFAP45, PRODH2, RPS21, BRD1, SVOPL, NTRK3, LEP, OLFM4, ARMS2, ZFP3, VAPB, C8B, CARD6, PHF2, TLK2, DPYSL4, RBP1, WWC2, PADI3, CEBPD, ABCC12, NSMCE4A, CYP27C1, ALDH4A1, AKAP13, HHLA1, PROKR2, ZNF786, CCDC197, MAP6, DIRAS1, NPTX2, GALNT9, SEMA6A, COL27A1, ROPN1L, ACTR3B, KCNF1, ECHDC2, HDAC4, DCAF4, RHBDD2, ZNF195, KCND3, TNFSF14, SLC25A33, PDZD8, RNFT2, NEFH, GALNT1, MAPK4, ACSM5, KRT82, CTDP1, SGK2, TOMM22, ATCAY, RNF32, GAN, CFAP221, CZIB, MYL7, TNNI1, PITX1, GALNT18, SLC19A3, CEP41, TMEM106C, SLIT1, FGFR1, KIF6, CTNNBL1, VKORC1L1, STAT2, GJA4, MRGPRF, SLA, SRGAP3, MGAM, BPIFA3, TTC13, MAPK9, KCNC1, MSX2, CRIPTO, IGFL3, AQP1, MACROH2A2, GNGT2, STX8, GOSR1, SORCS3, TRIML2, FBXO21, ADCK1, ROR2, CCDC185, MTA3, STEAP3, CFAP57, RAMP3, SIN3B, CIT, FAM163B, OR2AE1, GK3, CTXND1, FAM151A, SHC2, ZMYND11, ATP6V1E2, IL37, EPHA10, CLSTN2, LACRT, ALKBH3, DHCR7, HELZ, CYP19A1, ADGRE1, GPRIN1, MAPT, USP28, ST7, NEK11, TESMIN, NCAPG2, CELA2A, CNDP2, PRR5, F7, DUOX1, PRKAG2, IL3, ZNF717, GRK1, CCDC33, SP100, CAPN14, RRM2, URGCP, KRTAP5-8, RUFY4, AOAH, TYW1, SLC6A19, IL17RB, ABLIM2, RPH3A, FARP1, SEC22C, ANO1, AGAP6, CD164, FAM174B, FBXO40, SCLY, NPHP4, CRH, WSB2, FOLR1, APBA1, MUC4, MTHFD2, RNF135, RFPL2, HNRNPCL3, LAX1, SCML1, LRRC2, GCNT7, GPRC5A, SMPD4, ARHGEF10L, GPX7, MUC6, UNC5A, TRIM71, DEFB131A, ETFA, EPHA8, CACNG8, IFNLR1, TCL1B, ADGRD1, BORCS8-MEF2B, TNR, EXOC4, CACNA1E, ZDHHC11, LMAN2L, KCNJ6, ZNF212, ANO10, IL1R2, NEU2, SERPINA10, GNAZ, TDRD5, PRPS1, FAM181A, OGDHL, UPF2, NXNL2, ATP1A1, POLR3A, RBAK-RBAKDN, ADIG, TBC1D22A, PNLIPRP2, RHBDL2, PAPOLA, TWIST2, RETREG1, B3GAT1, AKAP12, GOT1L1, CYB5R5, OR10H2, KCNJ18, CDC42BPA, PDPN, ST20-MTHFS, ST3GAL5, BEND3, CYP4B1, KEL, FMOD, RBP3, SYT6, INSYN1, TOPBP1, CLEC4A, KRT6C, CEACAM7, TP73, KCNE1, MAP3K13, MCOLN1, EIF2AK3, FSCN3, NHSL1, AP1S3, TMCO4, PTPRJ, USP50, POLE4, RGL4, MYO7B, CELA3B, TBC1D3H, IL6ST, MRAS, ELP1, HTR3C, ZNF467, AGBL2, B3GNT2, CYP4F3, CCDC126, PRSS38, RTF1, MICAL2, DHRS4L2, GINS1, RBP7, NUP210L, CCL15, CPLX1, NOSTRIN, SLC12A8, S100A9, SLC7A9, SLC22A1, KRTAP1-3, HCAR1, KCNG4, ALG1L2, MYBL2, BRINP1, SLC27A2, FAM171A1, GJB6, ABCC8, AMN, KCNV2, TMEM273, CAPN3, FAM47E, KCNIP1, PFN4, LINGO1, NHS, ADARB2, TBC1D28, TMPRSS2, POPDC2, TRIM67, NFU1, TENM4, KCNK9, LPP, SERPINB3, COG7, CCDC138, STMND1, CCL5, KCNAB1, TMEM52, AIPL1, PEX5L, RUNX1, SLC41A3, SEC14L6, NPEPL1, GOLM1, ENOX2, IL38, FNBP1L, PALM2AKAP2, GRTP1, FHIP1B, MYZAP, ADAMTS15, ZNF454, HSF2BP, RPRML, NIM1K, BMP8B, C5orf52, CST2, SMIM14, MMP19, ALDH3A1, METTL24, RTP1, EDDM3B, KLF15, ST6GAL1, OR52M1, NFRKB, CCL21, SAMD8, KRTAP16-1, TSPAN14, OTOF, WFDC13, LTBP1, CALML5, PPFIBP2, BDKRB2, NKX6-2, FRMD6
Column: pone.0173723.s006.xlsx-A_CD34_Granylocyte-Gene_2
Caption: **S5 Table**  dLOCKs.This file contains ten tables labeled A–J.(XLSX)  Click here for additional data file

Genes (243): CES5A, ELFN1, PEX11G, ZFP90, POLR1A, CAPN13, IGFL2, FAM135B, LY6K, CCK, VCP, DNAJB6, UBE2G2, LPCAT1, APLP1, SLC2A10, NDUFA9, CCL16, ARFGEF3, FCN2, NKTR, PKNOX2, OLFML1, OSBP2, FRG2C, RCVRN, SPACA3, CLN8, ART5, GPC1, SEC31A, ACOT4, MRPS24, INMT, BEND2, ENTREP1, DENR, TUNAR, KRT31, TIE1, DYDC2, PHKB, MOCS1, TRIM68, SERPINB4, WIPI2, MEDAG, MSH6, ZFP42, PPP2R2C, CAP2, SLC22A2, TOX2, OC90, MX1, CLEC4G, UBD, ADAMTS2, HSPB8, CCR3, CRYBB2, SPMAP2, NADSYN1, TTC12, SPPL2C, DRC1, EDAR, DUOX2, STX16, KRT84, BPIFA1, SPIN1, ZNF648, GJB3, IGSF21, P4HA2, POLR3B, NET1, S100A8, TREML1, FICD, APBA3, SLIT3, AOPEP, ANKRD2, ATP9A, PRSS37, SGSM1, SNCB, KRT5, RDH10, SOFU1, ADAD2, KIAA1191, LEFTY2, FCGR2B, TXN, MUCL3, TMEM120A, TLK2, FOXO3B, LALBA, CATSPER3, POLD2, KSR2, PRKCZ, RNASE6, ADAMTS17, IGSF3, TEKT3, C14orf132, CDH26, CCDC74A, SULF2, SLC25A18, KLHL30, KIAA1549, BAGE3, PRB4, LPIN1, NR2C2AP, CFAP58, KRT14, RGMA, CPA4, LHFPL5, BCO1, RBMX2, ACTR3C, CEP89, GCC1, RRP7A, SCNN1B, TARM1, C10orf67, STK25, CPT2, FUT8, TMEM132D, TMEM130, USP4, OXCT2, GBX2, KHDC1, B4GALNT2, MZT2B, HRK, C6, DAW1, TRPV1, FBP1, CLMN, ACCS, FOLR2, NGB, DKK3, OR4X2, PNLIP, KCTD7, CELA2B, PRIMA1, REPS2, OMA1, FAM124A, SENP1, VAV2, ZNF594, NINL, PLA1A, CCL27, ZNF852, NRXN2, RBM47, AFAP1L2, TRPM1, CACNG1, WNT9A, CHAT, EZR, CYP3A7, EPS8L1, TBX19, SLC2A9, APCDD1L, KRTAP1-4, GALNT11, C21orf140, ZNF713, CDYL2, AP2A2, KRT73, KCNK17, THRSP, FAM209A, ZNF707, ACSM2A, OR10H3, KBTBD2, LAMP1, PHF21B, PADI4, MROH2A, CPEB1, FETUB, IGFBPL1, TOLLIP, IL20, IL36A, PGLYRP3, LRRC37A3, SPINT4, LYRM4, CLEC4C, UBE2D4, TLN2, PRR23E, AP5Z1, PRR23C, SERPINA11, SLC13A4, SPMIP9, HAUS8, GDF10, PTPN3, AMBP, SPINK8, ADAMTS9, CBY2, OR4D6, GAK, BCL2A1, STK32C, TPSAB1, CST3, DTD1, CPPED1, TLR5, TFF2, KIF15, FAM228B, CAPN9, OR56B4, TACR1
Column: pone.0173723.s006.xlsx-A_CD34_Granylocyte-Gene_3
Caption: **S5 Table**  dLOCKs.This file contains ten tables labeled A–J.(XLSX)  Click here for additional data file

Genes (141): VARS2, ZSCAN25, MTPN, FOLR3, LEFTY1, SEC14L4, C1orf198, TRMT44, SLAMF8, KRT6A, SND1, NRIP3, ARMC12, IL36B, JRK, POU5F1B, MBD3L5, XDH, ACTL8, SERPINA4, OR5A1, SLC22A11, FCGR3A, OR52W1, TRIML1, ALDH1L1, CLPTM1L, GLP2R, C10orf62, SHH, ARF5, PRR23B, SPATA31F1, NANOG, ITIH1, CRYBB3, TPTE, MTRES1, CAMSAP3, DMBT1, CCL18, TBC1D3, NPHS1, THNSL2, SUN5, AEBP1, OBP2A, GATA5, WDFY4, ADPRHL1, FANCC, POTEF, ZNF337, SLC9A3, CCDC13, GPR143, MRFAP1L1, ACSM2B, EIF4E1B, SUDS3, KCNQ3, GPR119, CCDC180, RIPK4, FZD10, SERPINB7, EPPIN, CHI3L2, BNIP3, CDH1, XRCC2, CACNG4, IHO1, HEBP1, GJB5, OR4A47, CELA3A, TDRD12, SORD, EHMT1, ACOT1, IGFL1, MPL, RBAK, FYB2, SYNE3, SCD5, OR2H2, ZNF358, KCTD21, CST1, PDZK1IP1, C10orf53, TNS3, ESPNL, ATMIN, ANKRD34B, LAIR2, CPA5, KIF12, CTNS, CYP2A7, RTL1, KCTD14, SLC22A3, TREM1, HEATR9, KRTAP1-5, COX17, ZKSCAN7, TP53I3, CCR5, CCDC166, ZNF501, AFAP1, BOK, AACS, GZMM, HSPA12A, CHRNA10, KRTAP17-1, YTHDF1, VIPR1, EI24, S100A7, EIPR1, KRTAP5-9, OR9A4, ADRA2C, DNAJB5, MYH7, ZNF354B, MCF2L, NLRP2, MEF2B, OR52I2, KHDC3L, RAX2, LINC02210-CRHR1, KRT72, TRPM2
Column: pone.0173723.s006.xlsx-A_CD34_Granylocyte-Gene_4
Caption: **S5 Table**  dLOCKs.This file contains ten tables labeled A–J.(XLSX)  Click here for additional data file

Genes (92): BORCS8, MIER2, NUDT19, TMEM209, C1QTNF8, OR4X1, CYP2A6, ATP2B4, ARNT2, OR10H1, SLC19A1, SERPINA5, PKD1L1, ANKRD34C, SLC6A18, LMBR1, EPPIN-WFDC6, CYP3A4, KRT79, ZNF623, TREML4, FOXL2NB, CHIA, LTF, CLCN4, FARP2, C10orf67, F10, TAS2R38, GPR139, KANSL2, BPIFB3, ZNF660, RADIL, OTOS, LILRA2, CABLES2, IGF2R, HHATL, CNGA4, DPP6, TRPV3, DAB1, CACNG5, EFR3A, GJB4, SCIMP, S100A12, UGT1A8, KRT33A, OR52I1, SYNDIG1, CDRT4, VSTM1, CRHR1, KRTAP10-12, KIRREL3, BAGE, GAS7, KIAA1143, DHRS3, LCN9, SYT15, KRT23, FCGR2C, USP35, DPPA5, KIR2DS4, PGLYRP4, SARDH, SRPK1, POLM, OR2H1, TPPP, IL36G, C16orf46, ZFP2, CDH3, TBC1D3L, WFS1, HRH1, ZFR2, BRI3BP, TRAPPC5, ITIH3, VSTM4, KRT9, FCRL6, CACNA1B, GPCPD1, C3orf62, TERB2
Column: pone.0173723.s006.xlsx-A_CD34_Granylocyte-Gene_5
Caption: **S5 Table**  dLOCKs.This file contains ten tables labeled A–J.(XLSX)  Click here for additional data file

Genes (57): MMD2, WFDC10B, KRTAP5-10, ANP32D, OR10H4, SCRIB, SSMEM1, DLGAP3, FCN1, ZNF879, GP2, HAPLN4, KRT32, GCSH, RDH13, TMEM233, C11orf42, GNG13, MRPS2, SLC6A11, MRFAP1, SHROOM2, UGT1A9, ZSWIM7, LPCAT1, IGFL4, SERPINA6, TMEM42, BPIFB2, CYP2B6, LILRA1, KLHDC8B, KRT78, CDC34, CCL4, PCP2, SPRR2E, FAM24B, KRT40, TREM2, OOEP, TCAIM, GPATCH1, TFAP2C, CACNG6, FCGR3B, ITIH4, OR4C3, OR51E2, MZT2A, TMEM132B, ADRM1, CYP3A5, CST7, RBM28, KRTAP10-11, CYP4A22
Column: pone.0173723.s006.xlsx-A_CD34_Granylocyte-Unnamed_24
Caption: **S5 Table**  dLOCKs.This file contains ten tables labeled A–J.(XLSX)  Click here for additional data file

Genes (40): KRTAP3-3, FCRLA, TVP23C, CST4, PPP4R4, ZNF705A, WFDC9, CCL23, SPO11, SPRR2G, RETN, SOHLH1, HTRA1, ARC, CIMAP1D, SOX9, TBC1D3C, OR10H5, GRM6, KRTAP5-11, CYP2S1, BPIFB1, OR4B1, KRT35, PAPOLB, SOX8, CYP4X1, MAS1L, RBBP8NL, BRD9, CACNG7, NMRK2, CFAP107, UGT1A4, LRRC3, TM6SF2, ATP2B2, KRT3, MAPK15, CYP3A7-CYP3A51P
Column: pone.0173723.s006.xlsx-A_CD34_Granylocyte-Unnamed_27
Caption: **S5 Table**  dLOCKs.This file contains ten tables labeled A–J.(XLSX)  Click here for additional data file

Genes (26): NCR1, WFDC8, BPIFB6, FCGR2A, HNRNPCL4, SERPINA9, TERT, MADCAM1, MRPL54, SUGP1, KRTAP3-1, KRTAP10-10, CEP72, RTF2, SPRR2F, KRT2, PUF60, KRT34, CUZD1, LAMB2, FBXW10B, KCNT1, UGT1A5, SSTR5, CST5, PSCA
Column: pone.0173723.s006.xlsx-A_CD34_Granylocyte-Unnamed_30
Caption: **S5 Table**  dLOCKs.This file contains ten tables labeled A–J.(XLSX)  Click here for additional data file

Genes (20): DAPK3, KRT1, EVI5L, KRT37, KRTAP3-2, PAEP, PRAMEF1, SERPINA2, TPM4, ADGRB1, TPGS1, CHTF18, WFDC10A, SACK1H, OLFM1, KRTAP12-1, DLK1, CLK4, UGT1A6, BPIFB4
Column: pone.0173723.s006.xlsx-A_CD34_Granylocyte-Unnamed_33
Caption: **S5 Table**  dLOCKs.This file contains ten tables labeled A–J.(XLSX)  Click here for additional data file

Genes (17): CD209, GLT6D1, KRT4, KIR2DL3, MRPL45, IQANK1, KRT36, WFDC2, KRTAP12-3, MATK, COL5A1, GSC, TPSD1, SPRR2B, PRAMEF2, UGT1A7, BSG
Column: pone.0173723.s006.xlsx-A_CD34_Granylocyte-Unnamed_36
Caption: **S5 Table**  dLOCKs.This file contains ten tables labeled A–J.(XLSX)  Click here for additional data file

Genes (10): KIR2DL1, UGT1A1, ZNF286A, CYP4F2, PIERCE1, STXBP2, AADACL4, KRT15, KRTAP12-2, SERPINA3
Column: pone.0173723.s006.xlsx-A_CD34_Granylocyte-Unnamed_39
Caption: **S5 Table**  dLOCKs.This file contains ten tables labeled A–J.(XLSX)  Click here for additional data file

Genes (8): TPSB2, WFDC6, KRT13, UGT1A3, KIR2DL4, PNPLA6, VPS13D, TBC1D26
Column: pone.0173723.s006.xlsx-A_CD34_Granylocyte-Unnamed_42
Caption: **S5 Table**  dLOCKs.This file contains ten tables labeled A–J.(XLSX)  Click here for additional data file

Paper: PMC5354391 (part 1 of 19)
